Gene lists read by software from the paper's tables and supplementary files (Rummagene). Names were converted to human gene symbols, whatever the organism studied; row order is not kept.

Genes (49): AGK ANXA3 CDC5L CDK12 CDK13 CDK14 CDK15 CDK16 CDK17 CDK18 CDK6 CDK9 CHERP DDX6 DPF1 EVL FMNL1 FRG1 GNAI1 GNAI3 GNAL GNAO1 GNAS GNAT1 GNAT2 GNAT3 IFT43 LRRK2 MAJIN MTA1 MTA3 MYL1 MYL3 MYL6B NFKB1 NGDN PCCA PCCB PLOD1 PTBP3 RAB3IL1 RAB8B RP1 THOC2 TMOD3 TPM3 TPM4 TRMT11 ZAP70
Column: jci-136-196907-s133.xlsx-Figure_5A-Figure_5A

Paper: PMC12867150
